Source: Rummagene, which extracts columns of genes from supplementary tables. Genes are given as human symbols even where the study used another organism, and not in the table's order.

Genes (4): GLI2, GLI3, GLI1, GLI4
Column: fpsyg-16-1534355.nxml-Table_11-Unnamed_0

Paper: PMC12075249
